Gene lists read by software from the paper's tables and supplementary files (Rummagene). Names were converted to human gene symbols, whatever the organism studied; row order is not kept.

Genes (20): HMBS, SPTB, TSPO2, SLC4A1, HBG2, SPTA1, XK, EPB42, TMCC2, AHSP, ADD2, SELENBP1, CA1, RHAG, NFE2, KLF1, ALAS2, MYL4, GYPB, HBD
Column: elife00569s004.xls-Sheet1-Potential_precursors_of_human_hematopoietic_populations_in_B_schlosseri
Caption: we identified homologous gene sequences in B. schlosseri and 17 other species (Figure 5, **Supplementary file 3**)  Potential precursors of human hematopoietic populations in B. schlosseri.We analyzed gene expression microarray data from 26 different human blood cell populations, along with a large diversity of non-blood human tissue samples, and identified a set of twenty signature genes with highly enriched expression profiles for each hematopoietic population. The 20 signature genes for each blood-related gene set, and the identified orthologous gene sequences in B. schlosseri are presented. Status = 1 predicted gene is present in B. schlosseri genome; Status = 0 predicted gene is absent from B. schlosseri genome.DOI: http://dx.doi.org/10.7554/eLife.00569.023

Genes (19): GATA2, PROM1, HHEX, ZNF165, CYTL1, MPL, ANKRD28, ADGRG6, MLLT3, HOXA5, TFEC, FLT3, HLF, INPP4B, MECOM, NPR3, ERG, CD69, HOXA9
Column: elife00569s004.xls-Sheet1-Unnamed_2

Genes (19): ANKRD28, ERG, TFEC, FLT3, CD69, BAALC, GATA2, ADGRG6, NLRP3, PROM1, TAL1, HOXA9, MLLT3, CYTL1, CPA3, HHEX, NPR3, ZNF165, ATP8B4
Column: elife00569s004.xls-Sheet1-Unnamed_4

Genes (19): CYTL1, NPR3, HOXA5, PROM1, PHTF1, MPL, AREG, CPA3, ITGA2B, HOXA9, GATA2, TFR2, SOX4, SPINK2, H2AC8, CRHBP, ERG, KIT, MLLT3
Column: elife00569s004.xls-Sheet1-Unnamed_6

Genes (19): CD69, NLRP3, FLT3, NPR3, ERG, CA1, AREG, RNF125, DUT, CYTL1, PROM1, RHAG, SPINK2, PHTF1, ZNF165, HOXA9, TFEC, TAL1, GATA2
Column: elife00569s004.xls-Sheet1-Unnamed_8

Genes (19): ZNF165, NPR3, RNF125, MYCN, GATA2, NLRP3, HHEX, CYTL1, HOXA9, TAL1, IRAK3, SPINK2, TFEC, PHTF1, FLT3, ERG, AREG, MPL, PROM1
Column: elife00569s004.xls-Sheet1-Unnamed_10

Genes (20): TFR2, CYTL1, PRG2, SOX4, PROM1, MPL, ERG, TAL1, MYB, P2RX1, HDC, GATA2, CPA3, ITGA2B, ICAM3, NPR3, HOXA9, SPINK2, NFE2, MPO
Column: elife00569s004.xls-Sheet1-Unnamed_12

Genes (19): MYB, PRG2, P2RX1, CYTL1, NPR3, HOXA9, MPL, TAL1, SOX4, SPINK2, CSF2RB, HDC, MPO, TFR2, MS4A3, PROM1, CPA3, GATA2, ITGA2B
Column: elife00569s004.xls-Sheet1-Unnamed_14

Genes (19): MLLT3, MPL, SPINK2, SOX4, NPR3, PLAC8, CRHBP, CYTL1, H2AC8, AREG, HBG2, DDAH2, AVP, CPA3, ITGA2B, TFR2, BEX1, PROM1, NUFIP1
Column: elife00569s004.xls-Sheet1-Unnamed_16

Genes (19): DHRS9, MPL, HDC, MYB, HMGA2, GATA2, HBG2, CLC, CSF2RB, DLK1, TFR2, PRG2, CPA3, MS4A3, SPINK2, RHAG, HBD, CYTL1, NPR3
Column: elife00569s004.xls-Sheet1-Unnamed_18

Genes (20): MPO, SOX4, RHAG, HBD, CPA3, TFR2, ELANE, CYTL1, RNASE2, AHSP, PRG2, RNASE3, H2AC8, MPL, HBG2, CXCL3, SPINK2, CTSG, CLC, MS4A3
Column: elife00569s004.xls-Sheet1-Unnamed_20

Genes (19): LCK, ERG, MYB, DNTT, DNMT3B, CR2, TARP, SPINK2, IGLL1, SELL, CD34, NFE2, TNFSF4, CD3D, TASP1, BAHCC1, SH2D1A, CCR9, MCM2
Column: elife00569s004.xls-Sheet1-Unnamed_22

Genes (20): CD7, TPX2, SELL, MYB, SH2D1A, BAHCC1, DNTT, IGLL1, CR2, LCK, TARP, NUSAP1, SCN3A, DNMT3B, MCM2, SPINK2, BCL11B, KIF15, BUB1B, CD3D
Column: elife00569s004.xls-Sheet1-Unnamed_24

Genes (20): CTSV, PCLAF, RRM2, CD8B, KRT14, KRT19, RAG1, CXCL12, CD1B, DSP, KRT6C, CENPA, CCR9, COL3A1, CDC20, SRPX, PRSS16, KRT5, CD1A, COL6A3
Column: elife00569s004.xls-Sheet1-Unnamed_26

Genes (19): MPL, CYTL1, MLLT3, AREG, FLT3, SELL, MPO, AVP, CRHBP, GNA15, HOXA5, TGFBRAP1, ITGA9, SPINK2, CD34, ERG, CPA3, HAS1, NPR3
Column: elife00569s004.xls-Sheet1-Unnamed_28

Genes (20): TRAT1, CD2, DENND2D, SH2D1A, GPR18, IL7R, BCL11B, MAN1C1, ICOS, CD3D, LCK, CHI3L2, BACH2, LRRN3, CD3G, GPR171, CD247, CCR9, ITK, CD28
Column: elife00569s004.xls-Sheet1-Unnamed_30

Genes (20): IL10RA, CD2, TRAT1, CD3E, FCMR, KLRB1, CD3D, UBASH3A, TRAF3IP3, CD247, ITK, LTB, LCK, IL7R, BCL11B, PASK, RASGRP1, CD27, CCR7, ZAP70
Column: elife00569s004.xls-Sheet1-Unnamed_32

Genes (20): LCK, MYBL1, KLRB1, GNLY, CD3D, IL32, KLRG1, CD247, CD2, RASGRP1, IL7R, GZMK, ITK, GPR171, RORA, CD28, UBASH3A, BCL11B, GZMA, IL10RA
Column: elife00569s004.xls-Sheet1-Unnamed_34

Genes (20): LCK, CD3E, SH2D1A, CD3D, CD1A, MYB, TPX2, ADA, CD1B, BCL11B, MAL, BAHCC1, RAG1, ASPM, IGLL1, DNTT, SCN3A, CD1E, CENPF, TARP
Column: elife00569s004.xls-Sheet1-Unnamed_36

Genes (20): TRAT1, LTB, PIK3IP1, CCR7, CD247, CD3D, CD3G, CD28, ITK, GPR171, PASK, BCL11B, CD27, ICOS, RASGRP1, TXK, LCK, SELL, FCMR, IL7R
Column: elife00569s004.xls-Sheet1-Unnamed_38

Genes (20): GZMH, IL7R, CD3E, PRF1, CD247, CTSW, GZMA, LCK, GZMK, KLRB1, CD8A, CD3D, CD8B, GNLY, KLRK1, TARP, BCL11B, NKG7, CXCR4, ITK
Column: elife00569s004.xls-Sheet1-Unnamed_40

Genes (20): SH2D1A, IL2RB, MAF, CXCL13, HEY1, CD27, KLRB1, CTLA4, CD247, LCK, CD3D, CXCR5, CD2, CHI3L2, DENND2D, ITK, PASK, POU2AF1, CD28, ICOS
Column: elife00569s004.xls-Sheet1-Unnamed_42

Genes (20): SIRPG, CHI3L2, IL7R, BCL11B, XCL2, CD3E, LRRN3, CD3D, CD247, CD3G, CD8B, CCR7, CD27, MAN1C1, CD8A, LCK, CCR9, GPR171, PRL, GPR18
Column: elife00569s004.xls-Sheet1-Unnamed_44

Genes (19): RAG1, LCK, RRM2, IL7R, CD1A, MAL, CD1B, SH2D1A, BCL11B, DEFA6, GZMB, SCN3A, BUB1B, TARP, CD3D, CD3G, DNTT, TLR7, MYB
Column: elife00569s004.xls-Sheet1-Unnamed_46

Genes (20): CD8B, CD8A, CD3D, CCR9, NSD2, LCK, RAG1, CD1E, ASPM, TPX2, RRM2, TCF7, DNTT, SH3TC1, CD3E, SH2D1A, CD1B, CHRNA3, CD1A, CD247
Column: elife00569s004.xls-Sheet1-Unnamed_48

Genes (19): BCL11B, ELOVL4, CD8A, RRM2, SLAMF1, CD1C, CD3D, RAG1, CD1A, CD247, CHRNA3, CD3G, CCR9, AQP3, CD1B, CD8B, LCK, SH2D1A, DNTT
Column: elife00569s004.xls-Sheet1-Unnamed_50

Genes (20): CTLA4, IL2RA, CD3D, CD247, CCND2, LCK, CCNA2, IRF4, IL32, NKG7, CISH, GPR171, LAIR2, KIF2C, IL2RB, RRM2, CEP55, GZMB, ZBED2, CD2
Column: elife00569s004.xls-Sheet1-Unnamed_52

Genes (20): NKG7, PRF1, CX3CR1, KLRD1, KLRC2, GNLY, GPR171, MYBL1, GZMK, CD247, GZMB, GZMA, GZMH, IL18RAP, KLRG1, TARP, KLRK1, IL2RB, KLRB1, CST7
Column: elife00569s004.xls-Sheet1-Unnamed_54

Genes (20): LTB, CD3D, CD7, IL2RB, CD27, IL32, CISH, CTLA4, IL2RA, PMCH, CD247, LAIR2, IL10RA, CD3E, CD2, GPR171, ITK, FOXP3, LCK, SKAP1
Column: elife00569s004.xls-Sheet1-Unnamed_56

Genes (20): TNF, TNFRSF4, CSF2, CD2, GZMB, IL2RA, ZBED2, LAG3, IL32, CTLA4, KIF2C, IRF4, IL2RB, CCND2, RRM2, CD3D, GPR171, IFNG, ICOS, LTA
Column: elife00569s004.xls-Sheet1-Unnamed_58

Genes (20): AQP9, IL1A, GPR171, IL1B, IL6, IFNG, XCL2, GNLY, CXCL9, TNF, IDO1, CCL4L1, CXCL10, SERPINB2, CXCL11, CCL3L1, HCAR2, CCL20, CCL8, CLEC5A
Column: elife00569s004.xls-Sheet1-Unnamed_60

Genes (19): LTB, ELANE, BAALC, MPO, SYNGR1, E2F1, VPREB3, BAHCC1, NPY, MAP4K1, VPREB1, CDT1, SPINK2, IGLL1, GNG7, DNTT, NUSAP1, FOXM1, STK32B
Column: elife00569s004.xls-Sheet1-Unnamed_62

Genes (20): CD79B, DNTT, BLNK, BAHCC1, MYB, POU2AF1, IGLL1, VPREB1, MME, CDC20, VPREB3, RUBCNL, SH3TC1, HPS4, NPY, BACH2, PXDN, FHIT, ERG, CD19
Column: elife00569s004.xls-Sheet1-Unnamed_64

Genes (19): P2RX5, BLNK, DNTT, SYK, LAMP5, TCL1A, RUBCNL, VPREB3, CD19, RIMS3, BLK, BACH2, IRF4, POU2AF1, SPIB, VPREB1, CD79B, CD72, IGLL1
Column: elife00569s004.xls-Sheet1-Unnamed_66

Genes (20): CD79A, VPREB3, CENPM, GPR18, LY86, IGLL1, SPIB, MS4A1, POU2AF1, CD72, CD79B, P2RX5, BLNK, RUBCNL, TCL1A, SYK, BLK, IRF4, VPREB1, CD19
Column: elife00569s004.xls-Sheet1-Unnamed_68

Genes (18): FCRL2, FCMR, P2RX5, GPR18, TCL1A, CD79A, SPIB, VPREB3, POU2AF1, CD19, TNFRSF17, CD79B, RUBCNL, PNOC, MS4A1, HLA-DOB, BANK1, BLK
Column: elife00569s004.xls-Sheet1-Unnamed_70

Genes (18): S100A9, LGALS2, CFP, CD1D, FCN1, FGL2, S100A12, CX3CR1, HK3, CSTA, LILRB2, CYBB, NCF2, MNDA, MS4A6A, HCK, FGR, DPEP2
Column: elife00569s004.xls-Sheet1-Unnamed_72

Genes (19): PRG2, ADAM12, GATA2, TPSB2, MS4A2, CEACAM8, VWA5A, KIT, CTSG, HDC, ELANE, ADRB2, CMA1, CPA3, BACE2, SLC24A3, RGS13, HPGD, CLC
Column: elife00569s004.xls-Sheet1-Unnamed_74

Genes (19): IL33R, CXCL3, HPGD, LIF, IL1B, CCL20, CLC, TPSB2, RGS13, HDC, VWA5A, PRG2, TNF, ELANE, CCNA1, CTSG, CCL4L1, CPA3, MS4A2
Column: elife00569s004.xls-Sheet1-Unnamed_76

Genes (20): NCF2, MMP9, TREM2, ACP5, AQP9, DCSTAMP, GM2A, MMP7, CCL22, GAL, FBP1, IL1RN, GPNMB, CHIT1, HK3, CHI3L1, NCAPH, MS4A4A, CD163, MARCO
Column: elife00569s004.xls-Sheet1-Unnamed_78

Genes (20): SERPINB2, IL1B, LPL, IL1RN, MMP1, CCR1, CCL24, SLC15A3, PLA2G7, MMP19, MMP9, PPBP, CYP1B1, SLC7A11, FPR3, SPINK1, TNFSF14, NCF2, CLEC5A, CCL22
Column: elife00569s004.xls-Sheet1-Unnamed_80

Genes (20): CXCL10, CCL3L1, TNF, TNFAIP6, CCL8, RSAD2, AQP9, MARCO, CCL22, FBP1, IL1B, IL1RN, MMP7, KMO, PTGS2, CXCL3, CCL4L1, NCF2, IL6, CCL20
Column: elife00569s004.xls-Sheet1-Unnamed_82

Genes (19): SLC7A7, TYROBP, FCN1, CD163, FGR, AQP9, FBP1, LILRB2, MNDA, CSTA, RNASE6, S100A9, LILRA3, HK3, NCF2, CYBB, CD14, CCR1, SLC15A3
Column: elife00569s004.xls-Sheet1-Unnamed_84

Genes (20): FPR3, ACP5, CCL22, IL1RN, FBP1, MMP12, CD1B, MRC1, NCF2, CCR1, CD209, CD1A, TREM2, FCER2, FCGR2B, CH25H, PTPRO, RNASE6, IGSF6, TACSTD2
Column: elife00569s004.xls-Sheet1-Unnamed_86

Genes (21): LAMP3, FBP1, CD1B, CSF2RB, TNFAIP2, IL1RN, TYROBP, SLC15A3, DCX, IL1B, IRF4, CSF2RA, CCL22, IL10RA, TRAF1, MMP12, CCL17, CSTA, HCK, NCF2, CCL3L1
Column: elife00569s004.xls-Sheet1-Unnamed_88

Genes (20): MMP7, AQP9, IDO1, TACSTD2, LAMP3, CCL17, RSAD2, CCL8, CCL13, IFI6, CH25H, ALDH1A2, SLC27A3, CYP27B1, CCL1, DCSTAMP, IL1RN, CCL22, NCF2, HSD11B1
Column: elife00569s004.xls-Sheet1-Unnamed_90

Genes (20): CXCL10, TNFAIP6, CD1B, MMP12, NCF2, IL1RN, CCL18, MRC1, IL1B, LAMP3, CCL22, HCAR2, AQP9, SLAMF1, CCL13, CCL17, IL6, CCL20, CCL8, CCL4L1
Column: elife00569s004.xls-Sheet1-Unnamed_92

Genes (18): CCL4L1, CXCL10, CD1B, CCL8, CCL1, IL1RN, LAMP3, NCF2, IDO1, IL6, CCL22, KMO, AQP9, RSAD2, IL1B, IL12B, TNF, CCL20
Column: elife00569s004.xls-Sheet1-Unnamed_94

Genes (17): FCGR3B, TLR2, P2RY13, IL18RAP, PTGS2, HCAR2, CSF3R, CXCL1, CXCR2, MNDA, FCGR2A, FPR1, NCF2, FFAR2, MGAM, VNN2, AQP9
Column: elife00569s004.xls-Sheet1-Unnamed_96

Genes (20): FCGR3B, KLRK1, NKG7, XCL2, IL18RAP, KLRD1, CST7, CD160, GZMH, CD247, CLIC3, GZMA, PRF1, KLRF1, CTSW, IL2RB, GNLY, KLRB1, MYOM2, GZMB
Column: elife00569s004.xls-Sheet1-Unnamed_98

Genes (328): PADI6, OR13J1, OR4S1, TERF1, PEX26, H1-2, NDUFA11, OR4D9, OR4C11, MPHOSPH9, CACNG8, GLYATL3, HAPLN1, CGRRF1, RTP3, SH2D5, FASTK, TRIM22, H1-8, GASK1A, OR7G2, OR8U1, LZTS1, TRIM6, PADI3, TRIM29, OPTN, MESP1, OR5M9, H1-5, MSS51, ZNF800, TNFSF11, PADI4, VEGFD, OR14J1, ITM2C, TRIM5, ARMCX1, TMEM35B, RNF26, OR2L2, OR6C65, HAS1, TRIM60, CACNG2, C11orf68, LRAT, MLPH, RUSC1, CHCHD5, ASB6, FAM181B, ZHX3, PTGER1, RUSC2, H1-4, HAX1, OR7D4, ASTN2, TNFRSF9, OR7A17, ATOH7, OR11A1, RTP4, PADI1, FASTKD2, H1-3, CMTM7, RLF, LAMP3, PTGFR, KLHDC7A, OR6B1, OR10A7, NDUFA1, LRRC3C, COX7A2, OR6N1, PPHLN1, OR3A1, PANX3, SSPN, OR13C9, NTF3, HAPLN3, KIAA0232, GGTA1, OR8U8, DNAJC24, CLN8, OR10A4, IGFBP2, INHA, C2CD4C, CCDC154, RNF135, TMPO, SPIB, ATRIP, CRYBA4, COX6C, TBXA2R, OR6P1, FASLG, TMEM74, RPS19BP1, MBOAT4, BRINP2, PRX, PLAAT5, COIL, IGFBP4, OR11H6, AVEN, OR4A15, LRRC3B, MIEF2, MTFR2, OR9Q1, PTN, NHLRC1, TMEM60, BANK1, MTCP1, VEGFA, VHL, OXT, PLLP, STEAP2, TRIM17, TRIM27, PCLAF, ACOD1, PLAAT4, OR7A10, OR8H3, CACNG4, FAM234A, CACNG3, YY1AP1, LAMP2, ZNF292, OR10H2, ASTN1, BTN1A1, CMC4, MIS18BP1, MDK, LRIT1, IL17RD, OR2W1, GPR37L1, MAML1, MREG, ZMAT3, TRIM38, CCDC43, OR7G1, OR13C4, CLN5, PGF, PMEPA1, OR2AG1, TICAM2, BAMBI, N4BP3, FAM107B, EBAG9, TNFSF14, CCDC50, FAM111B, CDKN1C, TMEM255B, OR5V1, VMA21, OR6C2, HP1BP3, KIAA1549, EDA, OR4C16, OR14A2, HAPLN4, OR2T2, GSG1L, TNFSF15, OR8G1, GSE1, OR1D2, GBGT1, ZBTB33, A3GALT2, ITM2A, CCRL2, ZFPM1, NGF, OR7C2, OR7C1, CEACAM6, CRYBA2, OR7E24, SACK1H, PPP1R35, NRSN1, PADI2, ZAR1, ANAPC15, SIGLEC14, OR6J1, COX7A2L, OR2T10, OR1L8, OR2G6, IKBKG, PSG5, PLAAT2, P2RY2, OR5AL1, OR6M1, BRINP3, OR4C12, OR13A1, FAM167B, OR1M1, PEG3, MAGEC3, PSG11, TNFRSF11A, SCG5, PRLR, TRIM32, GPR37, KBTBD11, OR2T3, ZHX2, OR4D10, OR2H2, TRIM42, OR2S2, GPR142, OR5P2, RTP1, ZAR1L, ZNF346, ZNF789, OR6S1, LTB4R, RFPL4A, FLACC1, BSPRY, NLRC4, TNFRSF14, HMSD, CEP55, STEAP4, OR6C68, MBD3L1, RTP2, GASK1B, TMEM236, OR2T35, LIFR, ZBTB39, ATP5MF, CCDC183, SH3TC2, HAPLN2, FAS, BHLHA9, TNIP2, RASSF10, ITM2B, ZMAT1, EFCC1, ABO, BTNL9, RMI2, PLEKHO1, PANX1, AANAT, CCDC126, STEAP1, PLAAT3, OR4F21, GPR75, NECTIN4, GPR20, MAP10, KLHDC7B, STEAP1B, DIABLO, ARMCX2, SH3TC1, TNFSF13, OR2B6, OR56A3, PLAAT1, RBM33, OR4D11, SCRN2, OR2H1, GLYAT, OR6F1, TAF1C, MARCHF10, OR13C3, OR8U9, STAP2, FANCC, OR2B11, PTCD2, NDUFB4, SPC24, OR2L5, OR51I2, OR2A14, LRRC75A, KBTBD13, OR2D2, NES, CEACAM8, GSG1, STEAP3, AVP, TMEM74B, PLEKHO2, VEGFC, OR1L6
Column: elife00569s001.xlsx-Fig4_Source1B-Branchiostoma
Caption: we assessed the presence or absence of significant homology to human or mouse proteins (**Figure 4—source data 1A**)  Vertebrates evolution.(A) Innovations that underline the emergence and early diversification of vertebrates. We compared protein-encoding genes in B. schlosseri to a diverse sampling of 18 well-annotated genomes from other species. All protein sequences were compared by blastp against all other protein sequences. Based on this data set a list was generated of genes known from human and mouse and their existence (1) or absence (0) in the tested species (e-value < e−10). (B) The 660 putative genes present in protochordates, human and mouse, but absent in non-chordate species. This list was generated from Figure 4—source data 1A. Per every species, or species group we filtered for genes that were present in the tested species/species group and in human or mouse, but were absent in non-chordate species. (C) Innovations that underline the emergence and early diversification of vertebrates. This table is based on data gathered in Figure 4—source data 1B and is focused on the genes that are present in B. schlosseri and vertebrates (either alone or in combination with other protochordate species) but are absent in non-chordate species. A ToppGene analysis is presented of these sets of genes which summarized their molecular functions, biological processes, human and mouse phenotypes, and pathways they are involved in, gene families, drugs and human diseases.DOI: http://dx.doi.org/10.7554/eLife.00569.018

Genes (7): CDH16, ZNF385B, LRRN4, MTERF2, ENDOD1, ZNF827, ZNF385D
Column: elife00569s001.xlsx-Fig4_Source1B-Oikopleura

Genes (35): ZNF219, SPATC1, EFCAB14, PSG9, NQO1, NQO2, C1RL, EFCAB8, SARNP, DSG3, SLC22A31, ZNF516, BFSP2, PSG4, ZBTB12, ALPK3, ZBTB1, KRT23, FAM193B, DSG1, PSG7, PSG8, MEFV, PSG3, IMPG1, CRYBG3, TRIM16, MFF, MAP3K7CL, MSANTD3, BHLHE40, IL17B, FGF21, PPP1R18, THAP6
Column: elife00569s001.xlsx-Fig4_Source1B-Botryllus

Genes (46): SDC4, TRIM74, GPA33, OPTC, CARD10, FAM187A, CCDC78, UPK1B, VWC2L, PRRG1, CHTOP, MSMP, TNFRSF19, CLDN16, PLP1, GMNN, TEX28, MIEN1, FAM219B, CLTRN, LCP2, SIGIRR, CPLX2, BTBD8, NPAT, ATF3, EDA2R, PROZ, CARD9, EFNA4, VWC2, CPLX1, EDAR, ZC3HC1, NALF1, COL23A1, TSPAN16, TRIM73, EMID1, RINL, GPRC5B, SUSD4, IGSF11, RILP, GJE1, VSIG1
Column: elife00569s001.xlsx-Fig4_Source1B-Ciona

Genes (43): GJA4, CLDN24, GJA10, CLDN10, GJD2, CLDN17, GJA5, CLDN2, GJB2, CLDN14, GJA1, CLDN22, GJB6, GJB1, CLDN5, GJA3, GJC1, CXCR3, CLDN19, CLDN15, CLDN6, GJB4, GJC3, CLDN9, GJB3, GJD4, GJA9, CLDN3, CLDN20, TSHZ3, GJC2, GJB5, GJA8, CLDN1, GJD3, CLDN4, CLDN18, GJB7, CLDN8, CLDN7, TSHZ1, TSHZ2, CDH26
Column: elife00569s001.xlsx-Fig4_Source1B-tunicates_3_species

Genes (7): FNDC7, TNNT1, TNNT2, TNNT3, SLC35G2, SEBOX, PRSS53
Column: elife00569s001.xlsx-Fig4_Source1B-Botryllus_and_Oikopleura

Genes (23): F11R, DSG2, CLDN25, IL17C, TRIM26, ALCAM, ZNF536, DSG4, DSC1, SHROOM1, JAM3, CCDC27, OMG, SAMD3, DSC3, TMEM121, FBXO24, POLR3G, JAM2, CARD11, ATP5IF1, CFHR4, LLPH
Column: elife00569s001.xlsx-Fig4_Source1B-Botryllus_and_Ciona

Genes (34): TRIM41, AFAP1L2, BTN2A2, TRIM69, TCTN2, CRYGA, RETREG1, CRYBB2, CRYBG2, KRT38, COL8A1, FAM149B1, IMPG2, CRYGC, FBXO43, CRYBA1, CRYGS, CRYBB3, CRYGD, CRYBB1, NMRK2, CRYGN, CRYGB, TRIM14, FAM149A, ERMAP, ZBTB9, BTN2A1, TRIM7, PSG6, ZMAT4, BTN3A1, TRIM11, TRIML1
Column: elife00569s001.xlsx-Fig4_Source1B-Botryllus_and_Branchiostoma

Genes (17): PRELP, ZBTB8A, LYG2, ZBTB10, TNNI1, CCN1, ECM2, EPPK1, LYG1, ZBTB8B, KRT25, TNNI3, ZBTB5, CCN6, ZBTB46, KERA, FGB
Column: elife00569s001.xlsx-Fig4_Source1B-tunicates_3_species_and_Branchiostoma

Genes (41): ZBTB43, C8A, DOK6, PLEKHB1, EXOC3L4, DEPDC4, FABP1, FOSL2, CRTC3, CMTM4, MAGEB5, CRTC2, GAREM1, BTN3A3, ITLN1, GAREM2, C8B, PLEKHB2, LPAR2, DOK4, PTTG1IP, MAGEC2, CMTM8, AFAP1, SRFBP1, FOSB, TCN1, MAGEC1, FOSL1, FABP6, TAF1B, C9, ITLN2, SLC48A1, C6, DOK5, ZBTB3, ELFN1, SPRYD4, FOS, LEFTY2
Column: elife00569s001.xlsx-Fig4_Source1B-Branchiostoma_Botryllus_and_Ciona

Paper: PMC3699833
